Paper: PMC3939790
Gene lists read by software from the paper's tables and supplementary files (Rummagene). Names were converted to human gene symbols, whatever the organism studied; row order is not kept.

Column: v1.xml-Table_II-Gene
Genes (44): TACSTD2 MS4A3 BPI LTF PLPP5 CEACAM6 FOXM1 ABCA13 CD34 RETREG1 CEACAM8 PRTN3 MKI67 FCRL5 DPH6 EFEMP1 GBP1 RNASE3 CEBPE AZU1 GCSAM ELANE CTSG HAPLN3 AXIN2 ID3 DEFA4 MPO P2RY10 ZNF667 ZNF391 FCER2 HPCAL4 TTC39B SOCS1 TCEA3 SLC2A5 SERPINB10 DKK3 DYNLT5 GNB5 CKAP2L ADTRP COL17A1
